Paper: PMC8178202
Gene lists read by software from the paper's tables and supplementary files (Rummagene). Names were converted to human gene symbols, whatever the organism studied; row order is not kept.

Column: NIHMS1687812-supplement-Supplementary_Table_1.xlsx-Complement_System-HGNC_ID; NIHMS1687812-supplement-Supplementary_Table_1.xlsx-Complement_System-Approved_symbol; NIHMS1687812-supplement-Supplementary_Table_1.xlsx-Complement_System-Ensembl_gene_ID
Caption: genes, we assessed several lines of evidence supporting a putative association (Fig. 1a and **Supplementary Table 1**)  Complement system annotations and evidence for SCZ genetic association
Genes (57): CD59, COLEC10, C1QA, F2, C1R, C5, C1S, CFP, ITGB2, CR1, C3AR1, C9, C1QB, FCN2, CFD, CD46, CSMD1, MBL2, C4A, ITGAX, VSIG4, CFHR3, CFHR5, SERPING1, C8B, C8A, CFHR1, C6, C1QC, CLU, CSMD2, CFHR2, ITGAM, CR2, MASP2, C4BPB, FCN3, CFH, C8G, C4BPA, C5AR2, C3, C7, MASP1, CFB, FCN1, ELANE, C2, CSMD3, COLEC11, CFHR4, CD93, VTN, C5AR1, CFI, CD55, C4B

Column: NIHMS1687812-supplement-Supplementary_Table_1.xlsx-C4A_PPI-STRING-node1
Caption: genes, we assessed several lines of evidence supporting a putative association (Fig. 1a and **Supplementary Table 1**)  Complement system annotations and evidence for SCZ genetic association
Genes (14): FAM20A, COLEC11, C1R, SPARCL1, VWA1, CCN1, MXRA8, C4B, SERPINA1, CFB, CALU, IGLL5, C4A, PRKCSH

Column: NIHMS1687812-supplement-Supplementary_Table_1.xlsx-C4A_PPI-STRING-node2
Caption: genes, we assessed several lines of evidence supporting a putative association (Fig. 1a and **Supplementary Table 1**)  Complement system annotations and evidence for SCZ genetic association
Genes (91): AFP, C1QB, CFI, FSTL3, VCAN, PCSK9, PROC, C8A, FGA, FAM20C, SERPINC1, FN1, GAS6, FGG, PDIA6, LAMB2, COLEC10, APLP2, TF, EVA1A, IGFBP4, IGFBP7, HSP90B1, CD55, VGF, LTBP1, C3, F2, MIA3, IGFBP3, MASP2, APOE, APOB, P4HB, FBN1, C1QA, C2, MSLN, BPIFB2, FCN3, FCN2, NOTUM, AHSG, PRSS23, IGFBP5, ANO8, TIMP1, CST3, PNPLA2, LAMB1, CHGB, IGFBP1, SERPIND1, MATN3, SPP1, IL6, CR1, APOL1, MBL2, APOA2, KNG1, APP, FCN1, CP, LGALS1, C4BPB, C1QC, C1S, ALB, TNC, MASP1, ITIH2, SPP2, MFGE8, LAMC1, C4A, MELTF, F5, DMP1, C5, C8G, NUCB1, SDC2, FUCA2, CD46, SERPINA10, APOA1, ADAM10, CSF1, CFH, C4BPA

Column: NIHMS1687812-supplement-Supplementary_Table_1.xlsx-C4A_PPI-InWeb-Gene2
Caption: genes, we assessed several lines of evidence supporting a putative association (Fig. 1a and **Supplementary Table 1**)  Complement system annotations and evidence for SCZ genetic association
Genes (43): CR1, CFB, TAF9, MASP1, MAPK3, C3, MAPK1, C1QA, APC, C2, COLEC11, FCN2, MASP2, CFI, MBL2, ZBTB7A, TOR1AIP1, MYC, USO1, C1S, CST3, C5, C4B_2, FN1, TMEM89, CD46, FCN3, ALB, C4BPA, LGALS8, C1QB, CD55, SCN2B, IGLL5, GDPD1, NAA10, C4BPB, C1QC, MCM2, COLEC10, HNF4A, FCN1, KIF22

Column: NIHMS1687812-supplement-Supplementary_Table_1.xlsx-Complement_PPI-InWeb-Gene1
Caption: genes, we assessed several lines of evidence supporting a putative association (Fig. 1a and **Supplementary Table 1**)  Complement system annotations and evidence for SCZ genetic association
Genes (54): C4BPA, CFHR5, C4A, CD55, C3, VSIG4, CD93, CR1, CFHR4, CD59, MASP2, CSMD3, C5AR2, C3AR1, CR2, VTN, CSMD2, ELANE, C1S, C4BPB, C2, ITGAM, FCN1, ITGB2, C9, ITGAX, CLU, C8B, C8A, CFH, C6, CFD, FCN2, C7, CFB, F2, COLEC11, C1QA, C5, CFP, MASP1, CFI, MBL2, C5AR1, COLEC10, C8G, SERPING1, C1QB, CFHR3, CFHR1, FCN3, C1QC, CFHR2, CD46

Column: NIHMS1687812-supplement-Supplementary_Table_1.xlsx-Complement_PPI-InWeb-Gene2
Caption: genes, we assessed several lines of evidence supporting a putative association (Fig. 1a and **Supplementary Table 1**)  Complement system annotations and evidence for SCZ genetic association
Genes (1046): PLAUR, PRKCB, TVP23C, LGALS8, C3AR1, COPG2, MPRIP, PODXL, CCK, PENK, NEK3, MYH11, BDKRB1, HTR1B, PAN2, TINAGL1, FZD4, UBQLN1, C4A, MASP2, RAB38, NUP43, CXCL6, CKAP4, GP1BA, GRM7, ADRA1A, DRD2, GRM1, PRKAR1A, DISC1, MYH9, PTPRG, YES1, YKT6, LRP1, GHSR, SELE, TRH, LPAR2, CREB3L1, CD8A, IFT38, PLG, SSTR1, ITGB2, SCFD1, SERPING1, S1PR5, IGFALS, SERPINA3, PSMC1, KRT17, PTCH1, CXCR3, RHOXF1, IRAK1, COPE, CD247, DCP2, DENND6A, IFITM1, RAB13, TOR1AIP1, GALR3, NPB, FAR2, CXCL11, APOA1, DCTN6, NCK1, ANXA6, TIGD5, RTL8C, IQGAP1, ADCYAP1R1, GTF2I, P2RY1, IFNA5, TRAPPC3, PSMD4, C2, RACK1, RPP38, GRM2, AVPR1A, PRKCD, C6orf120, FBLN2, XCL1, USO1, SELP, SCYL1, MCU, FCER2, ZBTB7A, MDM2, OCRL, P2RY11, COMMD1, SSTR3, GPR18, EFEMP1, MMP1, SUCNR1, INTS4, C1S, PIK3R2, FLNB, PROC, ASCC1, CCR9, KRT1, BET1, SLC25A6, WIPI2, CTSC, ITGB5, OPRD1, ALB, PPARG, ADGRL1, TSNAX, SEC16A, BET1L, BAG6, LTB4R, TIMP3, ANXA1, SPTBN4, STX5, GP1BB, DYNLL1, COL6A1, CASR, GRM4, F5, HTR2A, AP2B1, PASK, CYSLTR1, MIA3, VAV2, GCGR, VEGFA, VTN, CR2, PTGFR, TNIK, DCTN5, PDIA3, RHOA, FUS, CCR5, NELL2, CLU, GBF1, RPL13A, GPR4, P2RY13, C6, DDX19B, GNG2, SNRPD2, GADD45A, CHRM5, TMED10, GNPNAT1, GAL, HLA-DPA1, ARFGAP2, HRH3, VLDLR, CST3, CXCL10, ERBB2, DRD3, CCL21, FZD2, PAXIP1, SEC24A, TMED7, MFAP5, CYP2E1, PPP1CB, FPR1, F13B, APP, QRFPR, NR3C1, GRM5, TAS2R60, KEAP1, GPR132, XCL2, LEP, ARCN1, YWHAZ, NPFFR1, RAB1B, UBE3C, UPK3BL1, QRFP, TACR2, F2R, CCND3, INS, SOST, SHARPIN, ICAM2, ARRB2, GPRC6A, C1QBP, C4B_2, PROCR, MAPRE1, NPFF, COG7, DYNC1I1, TAS2R38, GPR17, SLC25A15, CCL5, COG8, EDNRA, PTGDR2, TRAPPC4, YWHAB, SEC13, HCAR3, NPY4R, SDC2, C8A, NMS, GOLGA2, SETX, VSIG4, PGAM4, RAC1, OPN4, FPR3, COPB1, HTR5A, RACGAP1, AGTR1, IGFBP3, RAB1A, GABARAPL1, CXCR6, SIDT2, C9, SLC25A47, MT-ND1, ACTN1, GNA15, PSMA6, VNN2, TRAPPC2L, LALBA, TAS2R5, SERPINB6, C5AR2, GCG, PLCG1, GNAI2, GP9, ELN, CDK19, UBE2A, P2RY12, TAS2R42, DYNC1H1, GSK3B, KATNA1, CYTH1, TMEM115, ADORA1, ZBTB16, COL4A2, MAPK6, CD27, YWHAQ, CXCL1, SLC25A30, CHRM3, CFAP410, C4BPB, PSMD14, MSN, FZD8, HNRNPU, RPA2, FPR2, KIDINS220, ATP7B, GNAI3, ARFGAP3, F13A1, TGFBR2, SLC25A16, MTNR1B, NCK2, PDCD6IP, CCL27, FBXO21, GLP1R, SERPINA5, TAOK2, FCN3, SEC23A, FYN, C7, AIFM1, NTN1, COPZ2, FGB, PTGER3, TFG, SOD1, SEMG1, PROK2, PLK1, CFHR5, BCL2L1, PCDH9, SDF4, SEC23IP, POLR1C, SHC1, GPAM, CCDC9, CLEC4M, KRT7, COPG1, HSPB2, SEC16B, LPAR1, SELL, CNIH1, GRM3, TAS2R4, GP5, VPS16, MED23, TAS2R9, OXT, XRCC3, CCR6, INTS7, CDC42, ATG3, COG1, IGFBP5, RELA, PIAS2, DCTN2, PTCD2, DOCK6, MAPK9, VWF, LBP, CXCL2, AGTR2, GHRL, MAPK1, NMBR, TMOD2, ZNF655, F10, XCR1, MTOR, FLT4, RPE, CBLB, NCR3, TAC1, POTEF, LGALS3BP, CCR7, PRDX4, CXCR2, MLNR, CPB2, SCN2B, BMPR2, FFAR1, RASSF5, F2RL3, SDC1, RNF121, UFD1, NTS, TAS2R8, CFHR3, ATP2C1, CCR4, MYO1D, AP2S1, PNOC, NOVA2, TLR3, TSC22D4, KLHDC3, ITGB3, P2RY6, MCM2, TP53, CCL28, ACKR3, S1PR4, CFB, UTS2R, GNAI1, NPHP1, CCL16, PIK3R3, CEP135, SPTB, SPP1, NTN3, FURIN, CHUK, DYNC1LI2, MCHR1, NAA10, TRAPPC5, CCR8, TGFB1, TAS2R3, LYN, CEP72, RAD21, AMPH, LACRT, BUB1, CORO1C, SLC39A7, KLHDC2, PYY, NEDD1, ANK2, SYVN1, AVPR1B, ETV7, VHL, OXER1, TTR, JUNB, B3GLCT, TFAP2C, SERPIND1, GABBR1, OPRK1, C5AR1, NMUR2, ERBB3, EDN1, XPO1, TMED9, ICAM4, GPER1, NPY2R, DNAJC13, FBXO6, C4BPA, SDC4, FFAR3, CXCL16, NTSR2, FBLN1, KNG1, SFTPD, RPS6KA3, UTS2, CDK7, UBQLN2, FBLN5, NTRK1, DYNC1I2, GOLGB1, NPBWR2, PRKCE, CDC42SE2, CRP, HTR1D, PSMC2, APC, TENT5A, IGF2, TAS2R1, TUBG1, SRC, NPSR1, EPPIN-WFDC6, FCN1, ITGA2B, NOVA1, SEC24C, POMC, CRADD, FGF2, SERPINC1, PMCH, PSMD7, SGTA, ITGB8, PLAU, SERPINB9, CXCR1, VAV1, GORASP1, GRM6, PVR, NFKBIA, CD81, PROK1, TAF1, F2RL1, GEM, CCR10, PSMC4, ECM1, GNRH1, ELANE, SERPINE2, CCL25, AUP1, HSPA5, AVP, SEC31A, GPR180, GOSR2, SLC25A14, MAPK3, TMEM89, PF4, HCRT, MMP3, SUSD5, GNA11, STK39, PROKR1, EDNRB, FFAR2, CD59, ANK1, TAS2R31, S1PR2, COPS5, IFNA1, RAB18, METAP2, NCR1, SSTR5, CUL7, TAS2R43, TRAPPC9, MTX1, CXCR4, GPR55, S1PR1, COL17A1, NMU, VPS52, OXGR1, ATF2, C3, CENPE, DPPA4, NUDT21, JUN, ATP6V0C, CNR2, PTCH2, PPBP, SSTR4, ADRA2C, USP30, ITGAL, TAS2R20, C8B, HBA2, NPBWR1, SYK, SMARCD1, ITGB1, CBX1, NPFFR2, EDN2, DLG4, KIF22, SIX1, TRAPPC10, GRB2, ASF1B, PDYN, TUBGCP5, ITGAM, ICAM5, P2RY2, CBY1, INSL5, CD55, S1PR3, SERPINF2, MTFP1, EEA1, OPRM1, CFP, SUMF2, SPARC, SEZ6L2, BCAP31, COPA, PSMC3, UTS2B, KDELR1, CXCL3, EED, KISS1, HSPD1, MYD88, CCL19, TLN2, HNF1A, H3-4, TMEM52B, ZWINT, HYOU1, COL7A1, DYNC2H1, MBL2, PDK2, LAMC3, FGG, HCRTR2, SLC7A2, NID1, ADTRP, GOPC, PGAM2, CANX, MAPK8IP2, F8, BAX, NMB, CHRM2, MTA1, ADRA1B, CFHR4, CTSZ, TGFB2, CHI3L1, PGAM1, COPS3, GNA14, TMOD1, PLAT, SLC4A1, GOLT1B, CCL23, JAG1, IL32, GAST, C1QB, LPAR4, SPTA1, MTO1, HRH1, CCDC12, SERPINB1, CCR2, SSX2IP, CPN1, GIPC1, CUL3, ELAVL1, POP4, ABL1, TAS2R7, BAG4, TAOK3, HTR1F, C1QA, HTR2B, COPB2, AP3S1, NMUR1, COG2, C5, GRID2, CDC37, CD82, ARL8A, POFUT2, AP2A1, COG3, CFTR, P3H3, P2RY10, HIPK3, NPY1R, FHL2, HEYL, COLEC10, MAX, LTB4R2, PTX3, PDGFRA, ATP12A, ARRB1, TAC3, IGLL5, IFT27, F12, MYC, TMED3, COLGALT2, SH3BP4, TGFA, TAOK1, TCAF2, HSP90B1, ABCE1, EDN3, CXCL12, XPR1, ITGAD, CR1, TFAP2A, PROKR2, SERPINA1, FLNA, CXCL13, LAMTOR5, LRP2, HCAR1, EDC4, HCRTR1, CCR1, TAS2R19, FCN2, FZD7, HTR2C, MBD2, LPAR6, NPY, SEMA4C, GLUD1, PLEC, MFAP2, PRKCA, ZNF24, TAS2R41, DAGLB, IL24, H2AX, APLNR, THBS1, FADS2, LMAN1, INHBE, ANK3, PSMB6, LYZ, P2RY4, CNIH2, PTGER1, SOS1, GK, SAA1, RXFP4, EGF, GGCX, TACR3, YBX1, ATP7A, LPAR5, MTNR1A, ICAM3, COG5, DNAJB9, XRCC6, F2, PPP1CC, CD9, APLN, PTAFR, GNB1, EGFR, TAS2R10, ATP2B2, TAS2R14, SRPK2, TAS2R13, RDX, TRAPPC6B, MYOC, PON1, RBBP8, SSTR2, SPTBN2, ENO1, TMOD3, SGPL1, CNR1, KLF11, ITGAV, DRD4, PIK3R1, CHMP2A, NEK4, CCKAR, CNIH3, COG4, CD46, TNC, TLN1, ST13, CCL20, GALNT11, EFEMP2, RNASE13, GNRH2, HNF4A, CD209, LIG4, F11, PPP1CA, MTFR1, SPTBN1, MTCH1, STAG2, MAP1LC3A, RPS6KA6, KLKB1, PKN3, HEY1, TACR1, RPL23, CHRM4, MDC1, TGFBR1, GINM1, SAR1B, DBN1, TGM2, P2RY14, UBC, RXFP3, JAM3, ADRA2A, RASSF7, PTPRA, GALR1, CSNK1D, TUBG2, ERRFI1, FOLR1, TAS2R16, COG6, TNF, P3H4, WDR44, TAS2R50, SLC30A9, ARMC6, MCHR2, CD226, GALR2, RANBP1, GDPD1, LRP8, AREG, GNAQ, TRAPPC2, LNX2, ARF4, CDC6, HAX1, GATA3, SMAD3, DCN, STK4, HTT, TPM1, APCS, FXR1, GOSR1, CXCL8, ASB7, SART3, OPRL1, ZDHHC6, SERPINB4, DOK1, TRIM68, ITGA2, BPGM, LTF, LCK, MASP1, FXYD6, MLN, HGF, TUBGCP3, CUL1, KNSTRN, NPS, NPY5R, YTHDC1, MAP2K7, IGF1, TBXA2R, MYH10, OXTR, TMED2, FZD1, CD14, SMU1, NFKB1, STC2, VDR, F2RL2, GRM8, NPW, CXCL5, SMAD4, HTR1E, IL20RB, SPTBN5, DCTN3, CFI, CFD, CALR, LPAR3, TAS2R39, ADCYAP1, CXCL9, GNAT3, TRAPPC1, CFH, DDIT3, CD151, SNTA1, ZNF146, NSUN2, GPR65, NEK1, PPY, ADRA1D, CYSLTR2, KDELR3, VKORC1, PRTN3, COPZ1, GZMB, MCFD2, TAS2R40, THBD, PSMA5, GIT2, BDKRB2, PROS1, DYNC2LI1, VAV3, TAS2R46, SERPINE1, KISS1R, DAB1, RLN3, BTRC, MED20, DYNLL2, KIAA0319L, CRK, FOS, ZP3, RNF175, HTR1A, AGT, PSMD3, KRT18, NR4A1, ADRA2B, NUCB2, HEBP1, SPTAN1, CCR3, GPR68, ADH5, C8G, ARHGAP15, PSMA3, CCKBR, ARFGAP1, GRIA1, SH3GL2, CD19, SST, SYNPO, CORT, CHRM1, HRH4, TAF9, C1QC, F11R, KIAA1549, ITGAX, DCTN1, TRHR, ICAM1, CKS2, SEC24B, COLEC11, MMP25, UROD, HNRNPA1, SLPI, CXCR5, PRKACA, ONECUT1, P2RX7, FN1, RANBP9, EP300, DCTN4, HCAR2, HEY2, GABBR2, NTSR1, TRAPPC6A, GRPR, GRP, PTPN11, SEC24D, FGA, MED4, EDA2R, NF1, ATP6AP2, PTK2B, PRNP, AP2M1, PRKCG, GNRHR

Column: NIHMS1687812-supplement-Supplementary_Table_1.xlsx-TWAS_PsychENCODE-GeneID; NIHMS1687812-supplement-Supplementary_Table_1.xlsx-TWAS_PsychENCODE-gene_name
Caption: genes, we assessed several lines of evidence supporting a putative association (Fig. 1a and **Supplementary Table 1**)  Complement system annotations and evidence for SCZ genetic association
Genes (20): CD93, VTN, CSMD2, CLU, CD55, C5AR1, C5, FCN1, SERPING1, CFD, CFI, CR1, CFH, ITGAM, CD46, CD59, C8G, COLEC11, C1QC, C1QA

Column: NIHMS1687812-supplement-Supplementary_Table_1.xlsx-SMR_PsychENCODE-probeID; NIHMS1687812-supplement-Supplementary_Table_1.xlsx-SMR_PsychENCODE-Gene
Caption: genes, we assessed several lines of evidence supporting a putative association (Fig. 1a and **Supplementary Table 1**)  Complement system annotations and evidence for SCZ genetic association
Genes (21): CSMD3, ITGAX, VTN, CFH, CD59, FCN1, C7, CFD, CSMD1, COLEC11, CSMD2, C1QA, CD55, MASP1, C1R, CFI, CR1, SERPING1, C1QC, CD46, C5

Column: NIHMS1687812-supplement-Supplementary_Table_1.xlsx-SMR_eQTLGen-probeID; NIHMS1687812-supplement-Supplementary_Table_1.xlsx-SMR_eQTLGen-Gene
Caption: genes, we assessed several lines of evidence supporting a putative association (Fig. 1a and **Supplementary Table 1**)  Complement system annotations and evidence for SCZ genetic association
Genes (32): ITGAM, C1QA, C1QB, SERPING1, MASP2, ITGAX, CD93, C4B, ELANE, C3AR1, C5, C4A, C8G, CSMD1, CLU, CFD, FCN1, C4BPB, CR1, C1S, C4BPA, CD46, C3, C1R, CD55, C5AR1, CD59, C1QC, CFH, COLEC11, C2, CR2
